Gene lists read by software from the paper's tables and supplementary files (Rummagene). Names were converted to human gene symbols, whatever the organism studied; row order is not kept.

Genes (8): CNR1, CNR2, GPR55, TRPA1, TRPM8, TRPV1, TRPV2, TRPV3
Column: ijms-20-05905.nxml--Receptor
Caption: 1A receptor, PPARγ (nuclear peroxisome proliferation activated receptor γ) and glycine receptor subtypes [26,31] (**Table 1**)  Receptor affinityCB1CB2GPR55TRPM8TRPV1TRPV2TRPV3TRPA1PPARϒ

Paper: PMC6928757
